Paper: PMC12181561
Gene lists read by software from the paper's tables and supplementary files (Rummagene). Names were converted to human gene symbols, whatever the organism studied; row order is not kept.

Column: 11357_2025_Article_1632.nxml-Table_1-Encoded_protein_abbreviation
Genes (9): ACTB, AKT1, FOXO1, GSK3B, IGF1, INSR, PTEN, RPTOR, SIRT1
